Source: Rummagene, which extracts columns of genes from supplementary tables. Genes are given as human symbols even where the study used another organism, and not in the table's order.

Genes (1565): A1BG, ABCC9, ABCD4, ABHD12, ABL1, ABT1, ACADS, ACAP2, ACAT2, ACCS, ACD, ACE, ACOT11, ACSF2, ACVR1B, ADAM22, ADAMTS1, ADAMTSL2, ADAMTSL3, ADARB1, ADCY2, ADCY4, ADCY9, ADGRB2, ADGRD1, ADGRL1, ADHFE1, ADPGK, ADRA1A, AFF1, AFF2, AFF4, AFMID, AGBL2, AGK, AGO4, AGTR2, AGXT, AJM1, AK2, AKAP1, AKR1A1, AKR1C2, AKT1S1, ALAD, ALDH3B1, ALG8, ALKBH8, ALOX5, ALOX5AP, ANGPTL6, ANKHD1, ANKHD1-EIF4EBP3, ANKRD18A, ANKRD22, ANKRD28, ANKRD29, ANKRD36, ANKRD65, ANLN, ANO3, ANXA2R, AOAH, AP2A2, APC2, APLNR, APMAP, APOBEC3A, APOLD1, APRT, AQP12A, ARHGAP15, ARHGAP18, ARHGAP20, ARHGAP27, ARHGDIA, ARHGEF19, ARHGEF9, ARID2, ARID3A, ARID5B, ARL14EPL, ARL4D, ARL5B, ARMC3, ARPC4, ARPC4-TTLL3, ARRDC2, ASB5, ASB9, ASIP, ASPA, ASPH, ASXL2, ATE1, ATF5, ATL1, ATM, ATN1, ATP13A2, ATP1A4, ATP2B4, ATP5ME, ATP8B3, ATP8B4, ATP9B, ATPAF1, ATRIP, ATRN, ATXN1L, ATXN7L3B, AUP1, AVL9, AVPI1, AZIN1, B3GALT9, B3GNT4, B4GALNT4, B4GALT7, BABAM2, BAK1, BBLN, BBOX1, BCDIN3D, BCL2L1, BCL2L2, BCL6B, BCL9, BCO2, BHLHA15, BLOC1S2, BMP1, BMS1, BMX, BOLA1, BOLA2B, BOLA3, BPIFB3, BPIFB4, BPNT2, BRPF3, BSPRY, BST1, BTBD3, BTG1, BTN1A1, BTNL2, C11orf96, C14orf39, C15orf61, C16orf86, C19orf38, C19orf44, C19orf53, C1D, C1orf21, C1orf226, C1orf53, C1orf56, C20orf202, C2CD5, C3orf18, C3orf70, CAB39, CACNB4, CAD, CADM1, CAMK1, CAMTA1, CAPG, CAPN6, CAPNS1, CAPZA2, CARD10, CARD16, CASD1, CASP1, CASP2, CASP8, CASQ1, CASQ2, CASZ1, CBFA2T2, CCBE1, CCDC136, CCDC138, CCDC14, CCDC15, CCDC27, CCDC28A, CCDC61, CCDC68, CCDC7, CCDC74A, CCDC82, CCDC91, CCHCR1, CCL18, CCL26, CCM2, CCN1, CCN4, CCNB2, CCNI2, CCNJL, CCNK, CCNT2, CCNY, CCRL2, CCT4, CD180, CD209, CD300A, CD79B, CD84, CDA, CDC25A, CDC42EP2, CDH12, CDH13, CDKL1, CDKN1B, CDKN2C, CDO1, CDS2, CDX2, CEACAM21, CEBPZOS, CELSR2, CEMIP2, CENPU, CENPV, CEP295, CEP57L1, CEP63, CEP72, CEP95, CES1, CH25H, CHAF1A, CHCHD1, CHCHD3, CHCHD5, CHCT1, CHD6, CHIC2, CHMP1A, CHRDL2, CHST1, CHST7, CHURC1-FNTB, CIART, CIMAP1D, CIMAP3, CINP, CKAP4, CKAP5, CKB, CLASP2, CLCA2, CLDN12, CLDN19, CLEC10A, CLIP3, CLK3, CLSPN, CLTA, CLUL1, CLXN, CMKLR1, CMTM1, CNN1, CNOT3, CNPY4, CNTN4, CNTNAP1, COL11A2, COL23A1, COL2A1, COL4A6, COL5A3, COL9A2, COLEC10, COMMD7, COMMD9, COPB1, COPS5, COQ8A, CORO1A, COX16, CPAMD8, CPOX, CPXM1, CPZ, CREB3L1, CREB3L2, CREBBP, CREG2, CRPPA, CRTAM, CRYBG2, CSF1R, CSK, CSNK2B, CT83, CTDNEP1, CTDSPL2, CTSO, CTSW, CTSZ, CUL4B, CWC22, CXADR, CXCL6, CXCL9, CYBRD1, CYP11A1, CYP26A1, CYP2U1, CYRIA, CYSTM1, DAGLB, DCAF1, DCAF16, DCAF4, DCAF4L2, DCBLD1, DCST1, DCST2, DCTN2, DDAH2, DDO, DDR1, DDX1, DENND11, DEPDC1B, DERL1, DEUP1, DGKD, DGKQ, DHRS1, DHRS7B, DHX37, DHX9, DIABLO, DIDO1, DIP2B, DIP2C, DIPK1A, DIPK2B, DIS3, DIXDC1, DMAC2L, DMAP1, DMC1, DMGDH, DNA2, DNAH11, DNAJB5, DNAJC12, DNAJC19, DNMT1, DOCK4, DOK1, DOK2, DPCD, DSG2, DTX1, DTX4, DUSP11, DYNC2H1, E2F4, EBLN2, EBPL, ECI1, ECM2, EDEM2, EDNRA, EEF1AKMT1, EEF1AKMT2, EEF1B2, EFEMP2, EFNB1, EFR3B, EFS, EGFL7, EIF1, EIF2B3, EIF3A, EIF4A2, EIF4E2, EIF4G3, EIF5A, EIF6, ELAVL3, ELN, EMILIN3, EML4, ENC1, ENDOD1, ENDOU, ENTPD5, EPG5, EPHA7, ERC1, ERCC4, ERGIC3, ERI2, ERMP1, ERP29, ESPL1, ETNK2, EVA1B, EVC2, EVI5, EXO5, EXOC2, EXOG, F2RL3, F8, FAAP100, FAM110D, FAM111A, FAM117B, FAM120C, FAM131A, FAM13B, FAM13C, FAM163B, FAM168B, FAM174B, FAM194C, FAM227B, FAM43B, FAM78A, FAM89B, FAN1, FANCA, FANCE, FARSB, FASTK, FBXL20, FBXO25, FBXO32, FBXO41, FBXO5, FBXW2, FCER1A, FCHO2, FEZ1, FHDC1, FHL1, FJX1, FKBP14, FKTN, FLNB, FNDC4, FNIP1, FOLR2, FOXE1, FOXF2, FOXO3B, FOXP4, FPR1, FRAT1, FRK, FSCN1, FSCN2, FUT1, FUT9, FZD7, G2E3, G3BP1, G6PC3, GAB3, GABARAPL1, GADD45B, GADD45GIP1, GALC, GALNS, GALNT10, GALNT14, GANAB, GAPDHS, GATA5, GBP1, GCAT, GCNT1, GDF6, GDPGP1, GET1, GFOD1, GFPT1, GFRA2, GGNBP2, GIMAP6, GIMAP7, GINS2, GINS4, GJA1, GKAP1, GLA, GLDC, GLP1R, GLT8D1, GLT8D2, GLTPD2, GLYATL1B, GM2A, GMEB2, GNA14, GNAL, GNAQ, GNG8, GNPAT, GNPNAT1, GNPTG, GOLT1B, GPAT4, GPM6A, GPM6B, GPR119, GPR19, GPR3, GPR75, GPRASP3, GPRC5A, GPX5, GRAP, GRID2IP, GRM2, GRN, GSTO1, GTF3A, GUCY1B1, GZMK, H2AC20, H2AC25, H2AC4, H2AC7, H3-4, H4C5, H4C9, HACD2, HADHB, HBEGF, HDC, HEATR3, HEATR4, HECTD1, HECTD4, HELQ, HELT, HEPH, HEXA, HEXIM2, HFE, HIC1, HIF1AN, HINT1, HLA-DRB5, HLCS, HM13, HMBS, HMCES, HMG20A, HMG20B, HMGB2, HMGN2, HMMR, HMOX1, HNRNPC, HNRNPH1, HNRNPUL1, HOXB1, HOXC13, HPS6, HPSE, HS3ST2, HSD17B12, HSP90B1, HSPA6, HSPG2, HTR1D, HUNK, HYOU1, IARS2, ICE2, IDUA, IFI30, IFI6, IFITM1, IFNGR2, IGDCC3, IGFBP7, IGHMBP2, IGSF5, IGSF9B, IL32, IL6R, IL7, IMP3, INA, INHBB, INKA2, INO80, INTS10, INTS15, INTU, IPCEF1, IPO9, IQGAP1, IRF4, IRS2, IRX2, ISCA2, ISCU, ISL2, ITGA7, ITPKB, ITSN2, JUP, KALRN, KAT7, KATNAL1, KAZALD1, KBTBD11, KCNA3, KCNC4, KCNH4, KCNIP1, KCNJ2, KCNK6, KCNN2, KCNQ1, KDM5B, KHNYN, KIAA0319L, KIAA1586, KIAA1958, KIF11, KIF15, KIF22, KIF4A, KIZ, KLC2, KLF17, KLF2, KLF7, KLHL1, KLHL13, KLHL14, KLHL20, KLHL21, KLHL25, KLHL28, KLHL29, KLHL35, KLRK1, KMT2E, KRIT1, KRT34, KRT81, KRTAP19-8, KRTAP2-2, LAMC2, LAMP2, LARP1, LCE1F, LCN9, LDB1, LDOC1, LENEP, LEP, LEPROTL1, LGSN, LHFPL1, LHFPL2, LHFPL4, LHX8, LILRA2, LILRA6, LILRB5, LIMD2, LIMS2, LIN9, LIPJ, LMTK2, LOX, LPAR3, LPIN2, LRIT3, LRMDA, LRPPRC, LRRC56, LRRK2, LRRN4CL, LSM7, LSP1, LY6G5B, LY86, LYLDT1, LYNX1, LYPLA2, LYPLAL1, LYVE1, MAGEA2, MAGED1, MAGEF1, MAIP1, MALSU1, MAMDC4, MAML3, MAN1A2, MAOB, MAP1B, MAP2K3, MAP3K12, MAP4K3, MARCO, MATN2, MBNL2, MBOAT2, MCM6, MCM8, MCOLN2, MCUB, MDFI, MDFIC2, MDN1, MEAK7, MECP2, MED11, MED6, MEF2A, MEGF10, MEIOC, MELK, METAP1, METTL21C, METTL24, MGST3, MIB1, MICAL1, MIEF1, MIER2, MINDY2, MISP3, MITF, MKI67, MKNK1, MLH1, MLKL, MMAA, MMD2, MMGT1, MMP1, MMP16, MMP19, MNX1, MOB3C, MOG, MOK, MORN3, MPEG1, MPHOSPH8, MPLKIP, MPST, MRGPRD, MRI1, MRPL17, MRPL20, MRPL22, MRPL34, MRPL38, MRPS27, MSL2, MSRB1, MT-ND3, MT-ND4, MT1G, MTCH1, MTHFD2L, MTMR12, MYBBP1A, MYBL1, MYL5, MYL6B, MYL9, MYLK, MYO19, MYOCD, MYPOP, MYRF, N4BP2L1, NAA35, NACAD, NADK2, NBEAL2, NBPF20, NBPF26, NCAPG, NCOA7, NCOR1, NDC1, NDUFA3, NDUFAF6, NDUFAF8, NECTIN2, NECTIN3, NEDD8, NELL2, NEXMIF, NEXN, NFIB, NFIX, NFKBIE, NFX1, NHSL1, NICOL1, NIP7, NIPSNAP1, NKX2-1, NLGN4X, NLRC4, NME1-NME2, NOM1, NOP10, NOP2, NOP58, NOS1AP, NPEPL1, NPFFR2, NPIPA1, NPIPA3, NPPC, NPR1, NPS, NR1H3, NRBP2, NSD2, NSRP1, NT5M, NTAQ1, NTHL1, NTNG2, NUCB1, NUP160, NUP214, NUP35, NWD1, NXNL2, OAZ2, ODAD2, OGFOD3, ONECUT2, OPN3, OR2B6, OR2C3, OR6S1, ORAI1, ORMDL2, OSBPL10, OSBPL5, OTUB1, P4HA1, PABPC3, PABPC4, PAFAH2, PAK1, PARM1, PARP16, PBK, PBX1, PBXIP1, PCDHGC4, PCNX4, PCSK6, PDCD11, PDE2A, PDE3A, PDE5A, PDE7A, PDF, PDHX, PDP1, PDX1, PDXP, PEPD, PET100, PFDN1, PFDN5, PFN1, PGBD4, PHACTR2, PHB1, PHETA1, PHF12, PHF20, PIF1, PIGH, PIGL, PIGW, PIK3R3, PILRA, PIN1, PIP4P2, PKD2, PLA2G4C, PLA2G6, PLAAT3, PLAU, PLB1, PLBD2, PLEKHF1, PLEKHG1, PLIN4, PLK2, PLK3, PLPP1, PLXDC1, PLXNA1, PLXNB1, PNISR, PNO1, POFUT4, POLD1, POLE, POLI, POLR1B, POLR2H, POLR3D, POMGNT2, POMT1, POR, POTEE, POU2AF3, POU2F1, POU4F3, PPA1, PPFIA4, PPL, PPM1G, PPM1M, PPP1CA, PPP1R12A, PPP1R14C, PPP1R1B, PPP1R3D, PPP2R2C, PPP2R5A, PPP4R3A, PRDM12, PRDM4, PRELID1, PRELP, PRICKLE1, PRIM2, PRKACA, PRKACB, PRKAR1B, PRKCA, PRKCZ, PRKDC, PROSER1, PROSER2, PRR32, PRSS23, PRSS57, PSMB2, PSMB3, PSMD14, PSMD2, PSMD3, PTBP1, PTGES3L, PTHLH, PTP4A1, PTPRB, PTRHD1, PUF60, PUM1, PUM2, PURB, PUS1, PWP1, PXDC1, PYCARD, PYGO1, PYGO2, PYM1, PYROXD1, QPCTL, QRICH1, R3HCC1L, RAB11A, RAB11FIP2, RAB17, RAB33B, RAB3B, RAB6A, RABAC1, RAD18, RADX, RALGAPB, RANGAP1, RAPGEF6, RARRES2, RARS2, RASA2, RASD2, RASGRF2, RASGRP2, RBKS, RBM20, RBM33, RBMS2, RC3H2, RCBTB1, RCE1, RCSD1, REEP4, REL, REP15, RERE, REXO4, RFT1, RFTN2, RFX4, RGCC, RGS16, RGS18, RGS5, RGS6, RGS7BP, RHPN2, RIC8B, RIMKLB, RIN1, RINT1, RIOK3, RIOX1, RIT1, RMC1, RMI2, RMND5B, RNASE4, RNASEH1, RNASEK, RND3, RNF180, RNF2, RNF212, RNF214, RNF39, RNF40, RNF44, RNPC3, ROPN1L, RPIA, RPL17, RPL24, RPL30, RPL7, RPL7L1, RPP38, RPP40, RPRML, RPS12, RPS2, RPS20, RPS24, RPS25, RPS26, RPS27L, RPS6KA1, RPS6KA4, RPS6KA6, RPS8, RRBP1, RSPH14, RTEL1, RTL1, RTL10, RTL6, RTN4RL2, RUNX3, RUSC1, RYBP, S100A11, S100A14, S100A4, S1PR3, SAMD12, SAMD13, SAR1A, SARM1, SART3, SAYSD1, SBK1, SCAF8, SCIMP, SCML1, SCN3A, SCP2, SCYL3, SDK1, SEC23IP, SECISBP2, SECISBP2L, SELENOM, SEMA4G, SENP1, SENP7, SENP8, SERAC1, SERINC2, SERPINF1, SERTAD1, SESN1, SETBP1, SF1, SF3A1, SF3B2, SFRP2, SFT2D1, SFXN5, SGMS2, SGTB, SH2D1A, SH3BGRL, SHCBP1, SHFL, SHISA4, SHMT2, SIDT2, SIGLEC16, SIL1, SIPA1L3, SIRPB2, SIRT1, SIRT2, SIRT3, SKIC2, SLAIN1, SLAMF6, SLC11A2, SLC16A13, SLC16A3, SLC16A5, SLC18B1, SLC1A4, SLC24A3, SLC25A15, SLC25A21, SLC25A29, SLC25A36, SLC25A39, SLC25A43, SLC25A53, SLC26A5, SLC2A3, SLC35A2, SLC35B1, SLC38A1, SLC38A11, SLC44A2, SLC47A2, SLC48A1, SLC4A11, SLC4A5, SLC4A7, SLC4A8, SLC61A1, SLC71A1, SLC7A11, SLC7A6, SLC8B1, SLC9A7, SLFN12L, SLFN13, SLITRK5, SLMAP, SLX4, SMAD4, SMAD6, SMARCA2, SMARCA4, SMARCC2, SMARCD2, SMC4, SMCHD1, SMDT1, SMG7, SMIM17, SMIM20, SMIM3, SMIM30, SMOC2, SMPDL3A, SMYD2, SNAI3, SND1, SNRPA1, SNRPB2, SNRPF, SNTA1, SNX16, SNX24, SOCS2, SOCS4, SOCS7, SOD3, SORCS3, SP8, SPANXB1, SPAST, SPATA12, SPATA18, SPATA9, SPECC1, SPEG, SPIB, SPINDOC, SPINK13, SPINT4, SPIRE2, SPOP, SPOPL, SPPL2A, SPRED3, SQOR, SRC, SREBF1, SRGN, SRP72, SRRD, SRSF7, SS18L1, SSR4, SSU72, SSX7, ST3GAL4, ST6GALNAC6, STAC, STAC2, STAC3, STAT4, STEAP4, STIL, STIM2, STK32C, STKLD1, STON2, STRBP, STRIP2, STX12, STX2, SUCNR1, SUDS3, SURF4, SUV39H1, SYBU, SYCP2, SYK, SYNGAP1, SYNM, TAF1, TAF11L12, TAF1A, TAF5L, TAGLN2, TALDO1, TANC2, TANGO2, TAPT1, TARBP2, TARS1, TAS2R38, TBC1D1, TBC1D10A, TBC1D16, TBC1D22A, TBC1D31, TBCCD1, TBL1XR1, TBPL1, TBX1, TBXA2R, TBXAS1, TCEA3, TCEAL1, TCEAL3, TCERG1, TCF23, TCF24, TCOF1, TDO2, TECR, TEKTIP1, TENM1, TENM2, TEP1, TES, TET3, TEX261, TFEB, TFR2, TG, TGFBI, TGIF2, THEMIS2, THY1, TIA1, TICRR, TIGD2, TIMM13, TIMM22, TIMM23, TIMM8A, TIMP1, TIMP2, TIPARP, TIPIN, TLE2, TM9SF4, TMBIM1, TMBIM6, TMC1, TMCO6, TMEM106C, TMEM143, TMEM167B, TMEM176A, TMEM248, TMEM252, TMEM255B, TMEM256, TMEM258, TMEM266, TMEM273, TMEM39A, TMEM47, TMEM53, TMEM63B, TMEM64, TMEM72, TMEM74B, TMPPE, TMPRSS11E, TNFRSF10A, TNFRSF14, TNFRSF8, TNFSF12, TNPO1, TNPO2, TNS1, TOB2, TOLLIP, TOP3A, TOX2, TP53, TP53I3, TP53TG5, TPCN2, TPMT, TPRA1, TPTE, TRAF6, TRIAP1, TRIM27, TRIM61, TRIR, TRMT5, TRMT61B, TRPA1, TRPV6, TSC1, TSPAN5, TSPEAR, TSSK6, TST, TTC13, TTC7B, TTLL11, TTLL4, TTLL5, TTPA, TUBA3E, TUBGCP4, TUFM, TVP23B, TWIST2, TXLNB, TYK2, TYROBP, TYW5, UACA, UBA2, UBALD1, UBAP1, UBAP2, UBE2I, UBE2J1, UBE2Z, UBE3D, UBE4A, UBR4, UBTD1, UCKL1, UCP1, UCP2, UGT3A2, UNC5C, UNC79, UNKL, UQCC2, UQCRH, URAD, USP1, USP13, USP16, USP17L2, USP19, USP24, USP42, USP46, USP7, UST, UTP14A, VASN, VCAM1, VCL, VDAC1, VENTX, VEPH1, VIM, VIPR2, VPS4A, VPS50, VRK2, VSIG10, VWDE, WASHC5, WDR45, WDR7, WDSUB1, WHR1, WNK4, WNT2, WNT5A, WNT5B, WSB1, WWP2, XKR7, XPO1, XPO5, XPOT, YAP1, YARS2, YEATS2, YIPF3, YOD1, YWHAH, ZAR1L, ZBED8, ZBTB11, ZBTB12, ZBTB14, ZBTB33, ZBTB6, ZBTB8A, ZC3H12C, ZC3H15, ZC4H2, ZCCHC2, ZCWPW2, ZDHHC15, ZDHHC16, ZDHHC21, ZDHHC8, ZDHHC9, ZFHX4, ZFP1, ZFP28, ZFP3, ZFP57, ZFR2, ZFX, ZHX2, ZIC3, ZMAT1, ZMYM3, ZMYND10, ZMYND19, ZMYND8, ZNF101, ZNF107, ZNF12, ZNF124, ZNF154, ZNF160, ZNF174, ZNF18, ZNF202, ZNF211, ZNF213, ZNF219, ZNF227, ZNF236, ZNF25, ZNF260, ZNF266, ZNF273, ZNF274, ZNF287, ZNF292, ZNF3, ZNF320, ZNF335, ZNF337, ZNF34, ZNF354C, ZNF37A, ZNF395, ZNF426, ZNF440, ZNF471, ZNF483, ZNF485, ZNF487, ZNF488, ZNF512, ZNF519, ZNF524, ZNF527, ZNF554, ZNF594, ZNF615, ZNF622, ZNF630, ZNF639, ZNF670, ZNF676, ZNF696, ZNF70, ZNF708, ZNF770, ZNF780B, ZNF789, ZNF790, ZNF793, ZNF8, ZNF81, ZNF827, ZNF845, ZNF880, ZNRF3, ZP1, ZRSR2, ZSCAN18, ZSCAN2, ZSCAN20, ZSCAN25, ZSWIM6
Column: aging-14-203807-s003.xlsx-Sheet1-Unnamed_19
Caption: m6A modification clusters using the “limma” package and took the intersection (Figure 5A and **Supplementary Table 4**)

Genes (1552): A2M, AANAT, AASS, ABCA12, ABCB10, ABCC4, ABCC5, ABHD1, ABHD14A, ABHD3, ABLIM2, ACAD11, ACAT1, ACLY, ACOT2, ACP3, ACP5, ACTR3B, ADAM19, ADAP2, ADARB1, ADCY3, ADGRB1, ADGRE2, ADGRL1, ADH1C, ADH5, ADIPOR2, ADIRF, AEN, AFAP1L1, AFMID, AGAP1, AGAP3, AGL, AHCTF1, AHDC1, AK1, AKR1A1, ALDH4A1, ALG11, ALG2, ALG3, ALG5, ALOX12, ALOX15B, AMDHD2, AMER1, AMN1, AMY2B, ANAPC1, ANGPTL6, ANKEF1, ANKRD12, ANKRD36C, ANKRD40, ANKS1A, ANPEP, ANXA2, AP2S1, AP3S1, AP4E1, AP5S1, APH1B, APOA5, APPL2, ARCN1, ARF5, ARG2, ARHGAP11A, ARHGAP6, ARHGEF9, ARID1A, ARL11, ARMC9, ARPC1A, ARRB1, ARVCF, ASAP1, ASB2, ASH1L, ASPA, ASPN, ATF4, ATF5, ATG4D, ATM, ATOH8, ATOSB, ATP11C, ATP1A3, ATP5MC2, ATP5MG, ATP6V1F, ATRN, ATRX, AUP1, AZIN2, BAG2, BAG5, BCL11A, BCL7B, BCLAF1P2, BCO2, BDP1, BECN1, BEND4, BET1, BHLHE40, BID, BIRC7, BKGD, BLZF1, BMERB1, BRAF, BRAT1, BRD10, BRIP1, BSN, BTBD1, BTG4, BTK, BUB3, C10orf88, C11orf42, C17orf67, C18orf54, C19orf84, C1QA, C1QBP, C1R, C1orf159, C22orf23, C2orf15, C3, C3orf52, C4A, C4BPA, C4orf54, C5, C5AR1, C8orf34, C8orf88, CABYR, CACNG7, CALM1, CAMTA1, CAPN15, CARD11, CARMIL2, CASKIN1, CATSPERT, CBFB, CCBE1, CCDC117, CCDC137, CCDC146, CCDC163, CCDC174, CCDC183, CCDC50, CCDC6, CCDC71, CCDC73, CCDC77, CCDC86, CCL14, CCL23, CCNB1IP1, CCNDBP1, CCNE2, CCNJ, CCNT1, CCR3, CCSER2, CCT2, CD1A, CD28, CD300LB, CD37, CD6, CD69, CD8A, CD96, CD99, CDC25C, CDC26, CDC42EP4, CDC6, CDCA2, CDCA4, CDCA7L, CDK13, CDK5R2, CDK5RAP2, CDK5RAP3, CDKN2A, CDX2, CDYL, CELF6, CENPS-CORT, CEP15, CEP250, CEP78, CES1, CFAP119, CFAP20DC, CFAP61, CHAC2, CHAMP1, CHD8, CHEK2, CHGB, CHI3L2, CHIC2, CHPT1, CHRNA1, CHRNB1, CHST1, CHST13, CIAPIN1, CIB1, CIMAP1B, CKAP4, CKAP5, CLEC1A, CLEC2B, CLIP2, CLMP, CLSTN3, CNDP2, CNIH2, CNOT10, CNPY2, CNPY3, CNTD1, CNTLN, COA3, COBLL1, COIL, COL1A1, COL1A2, COL25A1, COL2A1, COL9A1, COMMD3, COMT, COPE, CORO1C, CORO6, COX10, COX20, COX7B2, CPA3, CPEB1, CPED1, CPLANE1, CPOX, CPT1A, CRACD, CRBN, CREB3L2, CREBZF, CRIP3, CRIPTO3, CRKL, CRTAP, CRYBA2, CRYBB2, CRYZL1, CSGALNACT2, CSNK1D, CSNK2A2, CSRP1, CST3, CSTA, CSTF3, CTHRC1, CTPS1, CTSC, CTXN1, CUL3, CUTA, CXCL1, CXCL2, CXCL8, CYB561, CYB5R5, CYBA, CYFIP2, CYGB, CYP2U1, DAAM2, DAB2, DACT3, DAG1, DAXX, DBP, DCAF12L1, DCAF12L2, DCAF6, DCAKD, DCLK2, DCP1A, DCTD, DCTPP1, DCUN1D4, DDX17, DDX41, DDX46, DDX56, DEGS1, DENND10, DEXI, DHRS11, DIDO1, DKC1, DKK1, DLEU7, DLGAP5, DLK1, DLK2, DLL3, DLX6, DMRT1, DMTN, DNA2, DNAAF11, DNAH11, DNAJC13, DNAJC5, DNLZ, DNMBP, DOCK10, DOCK2, DPAGT1, DPEP1, DPEP2, DRAP1, DRC5, DSCAML1, DTD1, DTNA, DVL1, DYNLT1, DYRK1A, E2F4, E2F6, EARS2, EBF2, EBI3, EDRF1, EEF1AKMT1, EEIG2, EFCAB10, EFCAB5, EFNB1, EIF1, EIF1AD, EIF2AK2, EIF2B2, EIF2S2, EIF3C, EIF3H, EIF4E3, EIF4EBP3, EIPR1, ELOA, EMC10, EMC8, EMILIN2, EML2, EMP1, EMP2, ENO2, ENPP2, ENTREP3, EPB41L4A, EPC2, EPHA2, EPHB3, EPM2A, ERCC5, ERI3, ERLEC1, ETHE1, ETV2, ETV7, EXOSC1, EXOSC7, F12, F3, FAAP100, FAM114A1, FAM133B, FAM167A, FAM169A, FAM227B, FAM228B, FAM43B, FAM53C, FAM76A, FANCD2, FANCI, FANK1, FARSB, FAT3, FAU, FBXL8, FBXO11, FBXO36, FCGR2A, FCGR2B, FCGR3A, FCMR, FDXACB1, FER, FGD6, FGFR2, FGR, FHL3, FIBP, FKBP1B, FKBP3, FKTN, FLNB, FLNC, FLT3LG, FLVCR1, FLYWCH1, FMC1-LUC7L2, FMN2, FNBP1, FNDC4, FNDC8, FOXC2, FOXJ2, FOXK2, FPR1, FRY, FTL, FUBP3, FUCA1, FUT8, FXR2, FYN, FZD7, FZD8, FZD9, GABARAPL2, GABBR2, GABRQ, GADL1, GALK2, GALNT17, GALNT2, GANAB, GANC, GAPDHS, GASK1B, GBGT1, GCNT7, GEMIN6, GID8, GIGYF1, GIMAP1, GIMAP5, GIN1, GINS3, GJA4, GJC1, GKAP1, GLCCI1, GLDN, GLRX5, GMFG, GNA13, GNAL, GNAQ, GNAZ, GNB2, GNB5, GNG5, GOLGA8H, GPD1L, GPLD1, GPNMB, GPR158, GPR173, GPR3, GPRASP2, GPS1, GRAMD1B, GRTP1, GSK3B, GSS, GSTZ1, GTF2E2, GTF2I, GTF2IRD2, GUK1, GVQW3, GZMA, H2AC13, H2AC17, H2AJ, H2BC26, H3C2, HAGHL, HASPIN, HAUS1, HCFC2, HCLS1, HCST, HDAC9, HEBP1, HECA, HELB, HELLS, HELZ, HERC1, HEXA, HIGD1B, HINT3, HIVEP3, HK1, HLA-A, HLA-G, HM13, HMGXB4, HMHB1, HMOX2, HNRNPK, HNRNPR, HOGA1, HORMAD1, HOXA1, HOXB13, HOXB2, HOXB5, HOXB6, HOXC11, HOXC13, HPGD, HPSE, HS6ST1, HSD3B7, HSF2BP, HSP90AB1, HSPA2, HSPB2, HTR2C, HTR3E, HTR5A, HUNK, HUWE1, HYAL2, ICA1, IFNGR2, IFNL1, IFT27, IGFBP6, IGFBPL1, IGHMBP2, IGLON5, IGSF9, IKZF4, IKZF5, IL12RB1, IL17D, IL1R1, IL27RA, IL2RA, IL4, IL4I1, ILRUN, IMP4, IMPDH2, INA, INO80D, INPP5A, INPP5K, INSL5, INSYN2B, INTS2, INTU, IPMK, IRAG1, IRAK1, IRF1, IRF6, IRX4, ISL2, IST1, ITFG1, ITGA1, ITPA, ITPR3, IVNS1ABP, JAK2, JAM3, JAZF1, JHY, JOSD2, JUP, KANK2, KARS1, KAT6B, KAT7, KAZN, KBTBD3, KBTBD7, KCNA4, KCNH4, KCNJ12, KCNJ5, KCNK13, KCNN4, KCNS3, KCNV2, KCTD18, KCTD7, KDELR2, KDM8, KHDC4, KHK, KIAA0586, KIAA1143, KIAA1614, KIAA1671, KIF11, KIF18B, KIF19, KIF26B, KIF27, KLC4, KLF4, KLHDC9, KLHL12, KLHL25, KLRC2, KPTN, KRABD2, KRABD4, KRI1, KRT80, KRTAP2-2, KRTAP5-3, KYAT1, LAMA5, LAMB2, LAMTOR1, LARP1, LARP7, LARS2, LAT, LCP2, LDAH, LDHB, LENG9, LEUTX, LGALS3, LGMN, LGR5, LHX8, LILRB4, LIN28B, LMBRD2, LMOD1, LONRF2, LOX, LOXHD1, LPIN3, LRFN2, LRG1, LRP8, LRRC27, LRRC37A2, LRRC57, LRRC73, LRRIQ3, LRRTM1, LSM14B, LTB, LTBR, LTV1, LUZP1, LYAR, LYRM1, LYVE1, MACIR, MACO1, MAD2L2, MAFB, MAGI1, MAMDC2, MAN1B1, MANSC1, MAP1B, MAP1LC3B, MAP2K2, MAP3K13, MAP3K2, MAP3K7CL, MAP4K1, MAP6D1, MAP7D3, MAPK3, MAPRE3, MAPT, MARCKSL1, MARCO, MARF1, MATR3, MAVS, MBD1, MBD5, MBNL1, MCHR1, MCM6, MCM8, MCPH1, ME2, MEAK7, MED13, MED21, MED27, MEIS2, MEMO1, MEN1, METRNL, METTL21C, METTL26, METTL6, MFN1, MGA, MGARP, MICA, MID1, MIEF2, MIER3, MIGA2, MITF, MKI67, MLLT6, MMP11, MMP14, MMP15, MMP2, MMP28, MMS19, MMS22L, MOSMO, MPEG1, MPRIP, MPST, MPV17L, MR1, MRGPRD, MRPL12, MRPL19, MRPL2, MRPL20, MRPL27, MRPL32, MRPL54, MRPS24, MS4A14, MS4A7, MSH5, MSRB1, MT-ND1, MT1HL1, MTA1, MTAP, MTHFS, MTIF2, MTSS2, MTUS2, MUL1, MXRA5, MYADM, MYBL2, MYCBP2, MYDGF, MYEOV, MYL12B, MYL3, MYL6, MYLK2, MYO19, MYOC, MYRIP, NAA10, NAA30, NAA40, NAA60, NACAD, NADK2, NAGA, NBPF11, NBR1, NCAPH, NCKAP1L, NCKAP5L, NCLN, NCMAP, NDE1, NDFIP2, NDUFA1, NDUFAF2, NDUFAF8, NDUFB7, NDUFV2, NECTIN1, NENF, NET1, NETO1, NFASC, NFE2L3, NFIL3, NFYB, NHS, NIFK, NIPBL, NIPSNAP2, NIPSNAP3B, NKAIN3, NKTR, NLE1, NLRC3, NLRP11, NLRP3, NMNAT3, NOC4L, NOP2, NOP9, NOS3, NOTCH4, NPDC1, NPIPA1, NPIPA9, NPIPB3, NPM1, NPNT, NPRL3, NR3C2, NSD3, NSL1, NSMAF, NSUN3, NTAQ1, NTHL1, NTMT1, NTN3, NTN4, NUCB1, NUDT10, NUDT15, NUDT17, NUDT22, NUDT3, NUDT7, NUP205, NUP98, NUTM2F, OCRL, OIP5, OPHN1, OPTN, OR2M7, OR51B5, ORC5, OSCAR, OXSR1, P2RX4, P2RX5, P2RY13, P3H4, PABIR1, PABPC4, PACC1, PAK1IP1, PALM2AKAP2, PAN3, PANK3, PANX2, PAPSS2, PAQR6, PARN, PARVG, PATJ, PATZ1, PAWR, PAX1, PAX9, PAXBP1, PBX2, PCCB, PCDH17, PCDH9, PCDHA12, PDCD10, PDE12, PDE1C, PDLIM3, PDXK, PER3, PEX13, PEX19, PEX5, PFKFB4, PGF, PGS1, PHB2, PHETA2, PHEX, PHF23, PI3, PIK3C3, PIK3R6, PIP5K1C, PIR, PITHD1, PITPNC1, PKD1, PKIA, PKN1, PKN3, PKP3, PKP4, PLA2G15, PLA2G4B, PLA2G5, PLAUR, PLCH1, PLD1, PLD3, PLEKHG4B, PLEKHH1, PLEKHN1, PLEKHO1, PLOD1, PLPP1, PLPPR1, PLPPR4, PLSCR3, PLXNA4, PLXNB1, PLXNB3, PMPCA, PNKD, PNMA8B, PNP, PNPLA4, POLB, POLK, POLR2M, POLR3A, POPDC2, PORCN, POT1, POU3F3, PPAT, PPIB, PPIC, PPIF, PPIG, PPM1B, PPM1K, PPP1CC, PPP1R12B, PPP1R14A, PPP1R14B, PPP1R21, PPP2R2B, PPP4R3A, PPT2, PQBP1, PRC1, PRDM14, PRDM15, PRDX5, PRELID3B, PRICKLE1, PRLR, PRODH, PROKR2, PROS1, PRPF19, PRPF40A, PRPF40B, PRR11, PRR14, PRR16, PRR20G, PRSS27, PRSS3, PRUNE1, PSMB10, PSMD13, PSMD14, PSME3IP1, PSMG2, PSTK, PTGES3L, PTGIR, PTPN6, PTPRF, PTTG2, PWWP2B, PYCR1, PYURF, QSER1, RAB30, RAB33A, RAB7B, RABAC1, RABGAP1L, RAD21L1, RAD51C, RALB, RALGAPA1, RALGPS1, RAMP3, RANBP6, RANBP9, RASA3, RASD1, RASGRF2, RASGRP2, RASGRP4, RAVER2, RBBP5, RBL2, RBM24, RBMXL1, RCBTB1, RELCH, REPS2, RERG, REST, RETREG3, REV1, REXO4, RFC4, RFTN2, RGP1, RGPD8, RGS18, RGS19, RHBDL3, RHNO1, RHOT1, RIC8A, RICTOR, RLF, RNASEH1, RNF103-CHMP3, RNF125, RNF14, RNF166, RNF167, RNF170, RNF181, RNF2, RNF32, ROBO4, ROCK1, RPA4, RPL13, RPL18A, RPL19, RPL21, RPL22L1, RPL24, RPL26L1, RPL31, RPL36A, RPL37, RPL7L1, RPLP2, RPN1, RPN2, RPP30, RPS15A, RPS17, RPS27A, RPS6KA6, RPS6KL1, RRAS2, RRBP1, RRP1, RRS1, RSPH3, RTF1, RTKN, RTP1, RTTN, S100A10, S100A16, S100PBP, S1PR1, S1PR3, SALL2, SARDH, SARS2, SASH3, SAXO2, SBNO1, SCAND3, SCARF1, SCML2, SCN4B, SCRG1, SCRIB, SCUBE3, SDF2, SDF2L1, SEC24B, SELENOI, SELENOV, SEMA3A, SEMA4B, SEMA7A, SENP5, SENP8, SEPTIN10, SERINC2, SERP2, SERPINA1, SERPINB9, SERPINH1, SESN2, SETD1A, SFPQ, SFXN4, SGCA, SH2D5, SH3BP2, SHLD2, SIAE, SIDT2, SIGIRR, SIGLEC14, SIGLEC15, SIGLEC9, SIPA1, SIRPA, SIRPD, SIRT3, SIX1, SIX4, SKA1, SKAP2, SKIC3, SLC12A2, SLC15A3, SLC16A3, SLC18B1, SLC19A1, SLC1A3, SLC1A7, SLC25A40, SLC25A42, SLC27A3, SLC2A4, SLC31A2, SLC35A3, SLC35B4, SLC35C1, SLC35G5, SLC38A11, SLC38A12, SLC38A5, SLC38A6, SLC38A7, SLC39A13, SLC39A3, SLC44A1, SLC4A1AP, SLC67A1, SLC6A6, SLC9A7, SLC9A9, SLF2, SLIRP, SLIT2, SMAGP, SMARCA4, SMARCB1, SMARCD2, SMC3, SMG8, SMG9, SMIM13, SMIM14, SMIM29, SMOX, SNAI1, SNAI2, SNAP23, SNAP29, SNAPC3, SNAPIN, SNRNP48, SNRPD2, SOCS3, SOCS5, SOCS7, SOD2, SORBS1, SORD, SOWAHA, SOWAHC, SOX1, SOX11, SOX13, SOX6, SOX9, SPAG5, SPATA31C1, SPATA9, SPATS2, SPDYE1, SPI1, SPIN3, SPINT1, SPINT4, SPOCD1, SPOUT1, SPRY2, SPSB4, SPTAN1, SPTBN4, SRBD1, SRD5A3, SRF, SRPRB, SRPX, SRPX2, SRR, SRRM3, SRRM4, SSRP1, SSUH2, SSX2IP, ST3GAL5, STAC3, STAG2, STARD9, STAT6, STAU2, STK26, STOM, STRA6, STRADB, STRBP, STX18, STX8, STYK1, SUMF1, SUN2, SURF1, SUSD3, SVBP, SVIL, SYCE2, SYCP2L, SYDE2, SYT11, SYT7, SZRD1, TACO1, TAF10, TAF11, TAF11L14, TAF5L, TAF6, TAF9B, TAFA1, TAGAP, TAGLN, TAGLN2, TAMALIN, TAPT1, TAS2R5, TBCCD1, TBL1X, TBL1XR1, TBR1, TBX19, TBX3, TBX6, TBXAS1, TCAIM, TCEA1, TCEAL2, TCIM, TCP11L2, TCTN3, TDP1, TEDDM1, TENM3, TERF1, TFB2M, TFIP11, TGFBR1, TGFBR3L, THADA, THAP4, THBD, THBS2, THBS3, THOC2, THSD4, THSD7A, THSD7B, THUMPD2, TIGD3, TIMM10B, TIMM23B, TJAP1, TJP2, TMC8, TMCO4, TMEM101, TMEM102, TMEM121B, TMEM158, TMEM200B, TMEM203, TMEM204, TMEM209, TMEM220, TMEM231, TMEM234, TMEM243, TMEM245, TMEM259, TMEM31, TMEM33, TMEM47, TMEM63A, TMEM86A, TMPRSS13, TMPRSS6, TMSB4X, TMT1B, TNFAIP6, TNFRSF10B, TNFRSF14, TNFRSF19, TNIP1, TNPO1, TNS1, TOMM20, TOP1MT, TOP3B, TOP6BL, TP53BP1, TP53INP1, TPST2, TRABD, TRAF3, TRAF5, TRAPPC14, TRAPPC6A, TRIB2, TRIM26, TRIM3, TRIM56, TRIM8, TRMT6, TRMT61B, TRPC4AP, TRPC7, TRPM4, TRPV4, TRRAP, TSHB, TSPAN15, TSPAN31, TSPAN6, TSPAN9, TSSK3, TSSK4, TTC21A, TTC21B, TTC33, TTC39B, TUBB3, TXNDC11, TXNL4A, TYW3, UBA52, UBAC2, UBAP2L, UBE2C, UBE2D1, UBE2O, UBP1, UBQLN4, UBR1, UBR5, UFSP2, UGT3A1, ULBP2, UNC45A, UNC79, USP13, USP14, USP32, USP46, VAMP1, VAMP8, VEGFD, VGLL2, VPS13C, VPS18, VPS45, VRK1, VSIG8, VSNL1, VSTM5, VWA1, VWDE, WBP11, WDCP, WDR18, WDR62, WDR64, WDR7, WDR74, WDR86, WDR90, WFDC13, WFIKKN2, WIF1, WIPF1, WIPI1, WNT16, WRAP73, WSB1, WWC1, WWC3, XK, XKR5, XRCC4, XRN1, XYLT2, YEATS4, YIPF5, YPEL1, YPEL2, YWHAB, YWHAE, YY1AP1, ZBED4, ZBTB38, ZBTB4, ZBTB7A, ZC2HC1A, ZC3H12B, ZC3H13, ZC3H15, ZC3HAV1, ZCCHC17, ZDHHC24, ZDHHC7, ZER1, ZFAT, ZFHX2, ZFP36, ZFP57, ZFP69B, ZFR, ZFYVE16, ZIC2, ZIC4, ZMAT3, ZMYND11, ZNF154, ZNF155, ZNF18, ZNF227, ZNF23, ZNF233, ZNF236, ZNF248, ZNF25, ZNF257, ZNF280A, ZNF280D, ZNF285, ZNF3, ZNF300, ZNF337, ZNF366, ZNF367, ZNF384, ZNF391, ZNF396, ZNF397, ZNF407, ZNF417, ZNF44, ZNF442, ZNF460, ZNF462, ZNF518A, ZNF528, ZNF532, ZNF550, ZNF557, ZNF563, ZNF567, ZNF568, ZNF569, ZNF585A, ZNF585B, ZNF593, ZNF600, ZNF607, ZNF609, ZNF618, ZNF630, ZNF639, ZNF648, ZNF658, ZNF670, ZNF681, ZNF691, ZNF699, ZNF703, ZNF727, ZNF728, ZNF75A, ZNF75D, ZNF763, ZNF771, ZNF805, ZNF81, ZNF83, ZNF839, ZNHIT6, ZP3, ZPR1, ZRSR2, ZSCAN21, ZSCAN29, ZSCAN32
Column: aging-14-203807-s003.xlsx-Sheet1-Unnamed_20
Caption: m6A modification clusters using the “limma” package and took the intersection (Figure 5A and **Supplementary Table 4**)

Paper: PMC8791212 (part 10 of 10)
